Paper: PMC6954002
Gene lists read by software from the paper's tables and supplementary files (Rummagene). Names were converted to human gene symbols, whatever the organism studied; row order is not kept.

Column: v1.xml-Table_6-Gene_Name
Genes (40): IL21 TTC7A NCF4 IKBKG NCF2 AICDA MVK SKIC2 CYBA ITGB2 STXBP2 WAS SLC7A4 PIK3R1 MEFV RTEL1 ITCH STIM1 ICOS CYBB LIG4 STXBP3 IL10RA SKIC3 IL10 FOXP3 IL2RA CTLA4 DOCK8 ADAM17 IL2RB CD40LG PIK3CD XIAP NFAT5 IL10RB DKC1 BTK LRBA NLRC4
